Gene lists read by software from the paper's tables and supplementary files (Rummagene). Names were converted to human gene symbols, whatever the organism studied; row order is not kept.

Genes (24): SPON2, RGCC, HTR2B, F3, HOXD11, MMP3, TNFSF4, FOXL2NB, OTULINL, ARHGAP20, ZBTB46, SLCO2A1, PSG4, SYNPO2L, FOXL2, DIO2, CARD16, ANO4, ALDH1A1, SSTR1, VAT1L, OLR1, HOXD10, INMT
Column: 1479-5876-10-207.nxml--Unnamed_0
Caption: most up-regulated genes in ERC-B when compared with BMSC included somatostatin receptor 1 (SSTR1), TNFSF**4**  Genes differentially expressed between ERC and BMSCCYP1B1IRX3SLC14A1PITX2BAALCPTGISIRX5PRDM16DLX5PTGS2COLEC12KRTAP1-1TBX15PDLIM3COMPGAP43VCAM1ITGA10LRRC15FLGDLX6CMKLR1CH25HPLAC9PCOLCE2

Genes (25): IRX3, SLC14A1, PDLIM3, CMKLR1, VCAM1, PTGIS, ITGA10, PTGS2, COLEC12, GAP43, CH25H, TBX15, PCOLCE2, PLAC9, COMP, LRRC15, DLX6, KRTAP1-1, BAALC, IRX5, DLX5, CYP1B1, PRDM16, PITX2, FLG
Column: 1479-5876-10-207.nxml--Unnamed_3

Paper: PMC3504519
